Paper: PMC8948723
Gene lists read by software from the paper's tables and supplementary files (Rummagene). Names were converted to human gene symbols, whatever the organism studied; row order is not kept.

Column: polymers-14-01108.nxml--Code
Caption: (F14 and F16) had higher crossover frequencies than the EPO-based formulations (F15 and F17, **Table 3**)  Crossover temperature and crossover frequency for all formulationsF1F2F3F4F5F6F7F8F9F10F11F12F13F14F15F16F17
Genes (10): ATP5PF F10 F11 F12 F2 F3 F5 F7 F8 F9
